Paper: PMC9107253
Source: Rummagene, which extracts columns of genes from supplementary tables. Genes are given as human symbols even where the study used another organism, and not in the table's order.

Column: 12957_2022_Article_2611.nxml--IHC
Caption: The immunohistochemical staining showed the diffusely and strongly expression of BCOR, bcl2, CyclinD**1**  The histological and immunohistochemocal changes before and after chemotherapyBCORBcl2ARSMASATB2CD117CD56CD99CyclinD1TLE1
Genes (8): KIT, SATB2, AR, TLE1, NCAM1, BCOR, CD99, SMN1
